Paper: PMC12870295
Gene lists read by software from the paper's tables and supplementary files (Rummagene). Names were converted to human gene symbols, whatever the organism studied; row order is not kept.

Column: 12906_2025_5233_MOESM1_ESM.docx-0-Metabolic_enzymes
Genes (24): ALDOA, C1QC, CAP1, CCL8, CXCL16, ENO1, GAPDH, GPI, LDHA, LDHB, LSP1, MDH1, MDH2, NCF2, PGAM1, PGK1, RAC2, S100A9, TALDO1, TKT, TMSB4X, TPI1, TPM2, TREM1

Column: 12906_2025_5233_MOESM1_ESM.docx-0-Structural_Proteins
Genes (24): A1BG, ACTA2, ACTB, ACTN1, ACTN4, ACTR3, ARPC1B, BASP1, CAPZA1, CEACAM1, CORO1A, ELANE, FLNA, GSN, HMGB2, IQGAP1, LCP1, LGALS9, MSN, MUTYH, MYL6B, PFN1, PRTN3, VIM

Column: 12906_2025_5233_MOESM1_ESM.docx-0-Nucleosome-Associated_Proteins
Genes (20): ANP32A, ANXA5, ARHGDIB, C1QB, CCL7, CLC, GMFG, GRN, H2BC21, H3-4, H4C1, HMGN2, HP1BP3, LYZ, MNDA, NAA38, RNASE3, S100A4, SIGLEC14, VCL

Column: 12906_2025_5233_MOESM1_ESM.docx-0-Antimicrobial_Related_Proteins
Genes (18): AZGP1, AZU1, C3, CAMP, CTSG, ELANE, EPX, HPX, LCN2, LTF, LYZ, MPO, PADI3, PGLYRP4, PSMA1, S100A12, S100A8, UBA52

Column: 12906_2025_5233_MOESM1_ESM.docx-0-Chaperone_Support_Proteins
Genes (14): ANXA1, ANXA3, ANXA4, ANXA6, HSPA1A, HSPA1L, HSPA2, HSPA5, HSPA8, HSPE1, MMP9, PPIA, PRDX1, SET

Column: 12906_2025_5233_MOESM1_ESM.docx-0-Peroxisomal_enzymes
Genes (14): CAT, FTH1, FTL, GSTP1, HCK, PADI3, PADI4, PRDX2, RETN, SH3BGRL3, SOD1, YWHAB, YWHAE, YWHAG

Column: 12906_2025_5233_MOESM1_ESM.docx-0-Other_enzymes_Not_Classified
Genes (10): CHI3L1, CLEC4E, CTSC, MMP8, PLBD1, PPIB, PRTN3, QSOX1, SERPINA1, SERPINA3
